Gene lists read by software from the paper's tables and supplementary files (Rummagene). Names were converted to human gene symbols, whatever the organism studied; row order is not kept.

Genes (434): DKK1 CEP170B AGPAT3 PLOD3 DPYSL2 ODF2L HSD3B1 SYT13 AP1G1 MCRIP2 HAND1 CDC42SE1 NDEL1 CRIP1 VSIG10 BAG1 GPN1 SLC2A1 MAP1LC3B ADSS1 TMEM168 STMP1 SH3BP5 NPC2 E2F1 FABP5 MIB2 CCNI AIFM2 PRDX1 AQP3 REEP5 GOT1 APMAP LRWD1 DENND2C DENND2D CCDC88A AUP1 TCIRG1 PPA1 ETV5 WNT5B MTHFD1L MTMR3 DNMT3B RCBTB2 MME LRIG2 SRA1 RNF168 TPM1 TARDBP RTN3 ZNF322 CNPPD1 PLA2G2D PLIN3 KLF8 GOLPH3 PDPN IQGAP1 SAR1B DNAJB2 IGFBP7 DENND11 UBE3B APP ID3 SRGN IQGAP2 ENTPD4 HMGCR NDUFA8 F3 TRIM25 PRDX4 FNTA SRSF7 NPC1 IFI27L2 BASP1 BPI RBP1 BCAT1 SDC3 YIPF6 FUT6 TADA3 PTPRH DSTN ATP5MK STMN1 EPB41L3 PTP4A1 SPTLC1 ADIPOR1 APCDD1 PLP2 DDX24 S100A11 TIMP1 JUNB GAPDH VPS52 MAPK6 LASP1 ATP5PB HSPB1 RPL32 DNASE2 LAMC1 C11orf58 SLC10A1 PDCD2L TRIO C6orf89 PTGR2 OSTF1 DNASE1L3 CA2 CD81 EFNB2 IP6K2 TSN ECI1 DLC1 KLF4 PALLD TEAD2 HNRNPH3 ZFAND5 BRD2 LRATD1 MSRB1 CPA4 PGAM4 GMFB CSK NELFB SCD MFGE8 ANKRD10 LAPTM4B EVL DPY30 NUP50 ATP11A PIAS4 NCOA4 GALM ZNF395 PSMA2 ABAT TSPAN3 SUMO1 FAM53C LILRA6 EAF1 SOX11 SHISA5 ARF6 LGALS3 PLXNA2 SCAMP2 TOP3B PREX1 LRP2 ORM2 CYSTM1 HMGB3 ESM1 CYP4V2 C1orf21 FAR1 PIP4K2A DNAJA4 ALYREF CYP4F12 RMI2 CTSH TCP1 SESN2 ADAM19 SLX1A KIF23 RNASET2 KHDRBS1 TENT4A HBEGF CCDC50 DIAPH1 ASAP1 FBF1 NREP SERPINA5 DDIT4 RBM38 DYRK3 NPPC HERC6 GRB10 PTTG1IP FKBP1B TTLL12 CD48 NDRG1 CNP SMAP2 TMBIM1 PROS1 GC SLC25A51 IFITM3 PDCD4 CRIM1 EGR1 TCAF1 CTSB FN1 TRAM2 FOLR1 ATL2 PXDN TTYH3 IRF1 KRT18 DKK4 SLC15A1 CLSTN1 RAC2 TUBB PPARG BCL7C HDAC1 UTP11 ARHGEF2 TRIM13 RPL36A NAA38 FNDC5 COMT MANSC1 SCARB2 GMPR XPO1 KLF9 HSPA1B IGFBP4 DDR1 SERPINB6 SLC27A1 PXDC1 SGO2 KCNJ8 GNAS DKK2 PAFAH1B1 MAP2K4 PIGC MRPS16 INS NUCKS1 ENPEP NAA15 TMEFF2 HDAC7 AHCYL2 SPTBN1 MMP2 DOCK8 IL6R SSH2 LIFR ZIM2 SLC30A5 BAIAP2 UCHL1 PPME1 MAPK8IP3 DENND3 ENOPH1 NUDT4 TNC RAB25 DNAJC19 QSOX1 NANP TMED5 DLX5 SFPQ EFHD2 TLE5 EPHX2 NCOA1 IGF2BP2 ACSL6 SURF4 TP53 CYB5B TJP3 DAG1 NONO MUC1 MTMR11 GABPA ZNF215 ZNF436 FGA FAF2 USE1 SH2D3C EFCAB14 PEG10 COASY CAVIN3 CUL1 CBFA2T2 PRKX SPRY1 HMGN2 SPG21 UQCC3 FMO5 POU5F1 TES ZNF786 FAM110A COL4A1 CST3 NAF1 CADM3 SERF1B MLXIPL B4GALT1 ESYT1 NDUFB2 HOOK1 RPS17 RAB11A CIAO1 RCAN1 HKDC1 SNN SOCS6 GMPR2 SECTM1 BAG6 BAIAP2L1 TINF2 MLH1 SEC11A CCL14 ATP2C2 PDXK TLK2 USP14 MARCKSL1 SALL2 PPM1H CRTC3 L3MBTL1 CEBPA CSRP2 USP9X PTK2B PPAN AMT SMAD2 STIM1 MRPL34 SLPI BIN3 PFKL FBXO32 C4BPA GCGR RESF1 ERCC1 CTSA TNPO3 GAS7 PRSS23 SF3A2 TNFRSF21 TACSTD2 STK17A AKR1B1 ITGB2 RPS6KB1 IDH2 PSMB1 TFAP2C ADCY2 UNC13D KDM2B MRPL28 COL3A1 GLUL PAFAH1B3 TSPO MLLT11 CKAP2L IGDCC4 GCA VGLL3 BSPRY HES1 SULF2 TMEM106C TF VCF1 HIF1A PSMB10 ATP6AP1 RUFY3 SMARCD3 PRMT6 DLG3 CDC50B RAB31 MYL12A SLC35F5 PARP4 LAMTOR3 TIMP2 POLDIP3 CDKN1A ZYG11B DNMT3A ADGRE5 COMMD9 PGAM5 LIPH
Column: Table2.XLSX-ANOVA_TMEV_533DEG-GENE_SYMBOL

Genes (118): MRPS16 CHKA IFT57 PIGP ELMO3 CCNL1 LRP8 PDCD2L SOX11 B4GALT1 ZNF414 MLXIPL DNAJC19 MYH9 PRPH CRTC3 AKT1 PRXL2A EFNB2 RNF5 DYRK3 ZNF436 IFI27L2 TYK2 STMP1 PLXNA2 HSPA1B KCNJ8 NREP TRIM25 PAG1 RPL36A ZYG11B USE1 NUP50 HSD3B1 PTDSS1 ADAMTS1 RTN3 SOCS6 COL4A1 AQP3 DNMT3A ASAP1 GALM HES1 U2AF1L4 EPHX2 NAA15 RAC2 LILRA6 MS4A8 PTPRH REEP5 SRSF10 HERC6 SH3BGRL3 LRRC17 PPAN-P2RY11 ATP5MK IGFBP7 PPME1 ATP2C2 EED RPS26 DOCK8 ATL2 FABP5 ADSS1 MSRB1 L3MBTL1 PSME3 MIB2 LCE5A SULF2 MLLT11 SF3A2 CLSTN1 NBEAL1 YIPF6 DYNLL1 KLF9 TMEM139 ARPC2 SNU13 IP6K2 LGALS3 PLK2 TES SLC10A1 TLE5 EFCAB14 DHPS CD151 CAT S100A11 GAS7 TCAF1 CDC42SE1 AKR1B1 DLX5 STEEP1 BIN3 DENND2C PGAM5 SH2D3C HMGN3 RBM38 CDK14 HAND1 KLF6 NPPC SPRY1 NPC1 DDIT4 TMEM168 ATP6AP1 RCBTB2
Column: Table2.XLSX-EET_D12-D15-GENE_SYMBOL

Genes (31): CYB5B FN1 SOCS6 PTDSS1 XPO1 CTSH DNMT3A SLX1A SPARC PDPN GMPR ID3 TRIM13 PGAM4 LGALS3 NREP HES1 FGA BCAT1 ZYG11B COL4A1 LASP1 L3MBTL1 NDRG1 BPI RUFY3 PGAM5 NAA38 JUNB UNC13D WAS
Column: Table2.XLSX-TV_D12-D15-GENE_SYMBOL

Genes (343): LRPPRC CAP1 COXFA4 C11orf52 LRATD1 ZNF322 THUMPD2 RPS26 CLSTN1 SFRP1 ANTKMT ZNF786 ITGB2 NTNG1 SAP30L BRI3 MTHFD1L CEBPA POLR2F TCAF1 SLC15A1 TLE5 FASTKD4 PCBP4 FUT6 AMER1 MARCKSL1 DAXX FAU ZBED8 PACSIN2 SNX5 SNX9 NACA DYRK3 EGR1 PCDHGA11 MEGF10 ISG20L2 CRTC3 PLA2G12B MRPS16 IGFBP4 TSN ANO8 LDOC1 SLC27A1 BTBD8 ANXA6 C1orf210 MMP2 HS3ST3B1 ZNF414 SLC30A5 GLMP HDAC7 CELF4 PXDC1 TIMP2 LHFPL2 CTSH RCAN1 MRPL34 ATF3 C11orf96 VAT1 MIB2 C4BPA UQCC3 KLF9 MFGE8 TIMM13 GUF1 BCL2L1 FAF2 RTN3 SRSF10 NECTIN2 TMED5 ESYT1 QSOX1 PPME1 PLIN2 PFDN5 CORO1C RBP1 RAB5B SDHAF2 CTSB LRBA L3MBTL1 CITED1 GJB5 BIVM MAFG SLC66A1 INCENP CDK14 DNAJC19 DHX8 PIP4K2B NAF1 BAIAP2L1 DYNLL1 COL1A1 AUP1 RPS5 ILDR2 FABP5 SOCS6 PECR EXOC6 PPM1H NUCLEOLIN MRPL38 FHAD1 ATP11A GLS DNMT3A FKBP1B PHLDA3 HMGCR SMARCD3 PPAN-P2RY11 PPP6R3 ITSN2 RBFOX2 EED REEP5 DNASE1L3 IGF2BP2 SRGN DPY30 RNASET2 ZBTB7A DAG1 CST3 ATP6AP1 HK1 REXO2 EPHX2 STK17A TRIM25 AKT1 VTI1B YIPF6 MYL12A CPA4 RAC2 ARIH1 SNN MTG1 ERCC1 MLXIPL GLUL PTK2B ATP6V0C GPRC5C NIBAN2 GNG2 SERF1B TCIRG1 SF3A2 OFD1 DDX21 VGLL3 GC ENOPH1 CDC50B RHOC CA2 GPD1L SECTM1 DLX5 SERPINB6 GABPA AHDC1 TSPO DHRS12 MLLT1 RCBTB2 COMT SHROOM3 NAA38 ARHGEF1 PAFAH1B1 FN1 ESM1 RPL36A PLP2 NDUFB2 EPAS1 TOP3B DOCK8 KRT18 SERPINA5 ADIPOR1 PPIF RPL17 HMGCS1 GCA RNF168 RBM38 CD52 ADAMTS1 SRPRA IGFBP2 TP53INP1 DDIT4 ALYREF IGDCC4 REEP1 COL3A1 SLC39A5 TMEM250 CASP6 PSME3 PABPC1 ASAP1 PTDSS1 CRADD AKR1B1 STEEP1 CCDC88A C14orf132 OSBPL6 LRRC17 SCAMP2 PREX1 BASP1 STARD13 GAR1 PRPH PAG1 IP6K2 PEG10 RUFY3 B4GALT1 LIFR GLIPR2 MLLT11 SYT13 IGFBP7 DIAPH1 COASY MTURN FGFR2 ARHGDIB CYP4V2 EPB41L3 EFNB2 SH2D3A RAB31 NPPC STX6 PFKL PRODH SLC16A3 KIF5C CLIC1 GATA3 MAN2B1 MAN2A1 FKBP4 CCNB1 CIAO1 PTTG1IP ARMC1 LASP1 ELMO3 COL1A2 SGO2 SH3PXD2A ADGRE5 UVRAG GADD45A HMGN3 LCE5A S100G ATP2C2 DNASE2 GMPPB SHOC2 UNC13D NCOA1 SALL2 CDKN1A EFCAB14 MAPK6 CSK SH3BGRL3 PTGER4 SLC15A4 SLC2A1 PDPN DNPH1 NXT1 BAG2 SLC2A3 SH2D3C TMSB4X S100A11 SEMA3F PPARG SLX1A ORM2 GGTA1 DENND11 GOLPH3 BCL2A1 SOX11 PRSS23 TBC1D2B LGALS3 AKAP17A PDE5A TUBB TGFB3 U2AF1L4 UBE2H LCLAT1 SSH2 BSG PTPN1 TCOF1 SRA1 IFT57 SHISA5 COL4A1 SLC25A20 MMP24OS NPC2 TRAM2 PRMT6 LAMTOR3 KLF6 CNPPD1 MRPL28 HOOK1 ATP5MK B4GALT3 APP CDC42SE1
Column: Table2.XLSX-EET_D12-D18-GENE_SYMBOL

Genes (307): ELF3 PRDX4 DBI JUNB SH2D3C PRKAR2A LIFR BCAT1 SLC27A1 TIMP2 S100A11 FMO5 COMT CEP63 CREBZF BRD2 YIPF4 RPS11 BIN3 GPR15LG PIAS4 NDUFB5 PHYHD1 TRIM25 G0S2 CALD1 HERC6 NDUFB2 PREX1 CYB5B PXDC1 CEP170B LASP1 CA2 CYP19A1 SRPRA MAN2A1 ACO2 MFGE8 ATP2C2 DNMT3A METRNL YTHDC2 RELA MARCKS DNASE1L3 CADM3 PLIN2 DENND11 ECI2 DDX17 CITED1 CDK14 ARHGDIA SPARC CTSB RNF130 DCAF17 REXO2 PARP1 PPIF COL4A1 MSRB1 MRPL28 MLLT11 NPC2 PTPN1 DOP1A HES1 COPS6 KLF6 F3 IQGAP2 DOCK8 ATP6AP1 GOT1 ITGB2 CLIC1 SYK MS4A7 RCBTB2 ALYREF SEC11A EFHD2 YIPF6 SWT1 SELP JAG2 IGFBP7 RAP1B PPAN-P2RY11 TADA3 HK1 PPME1 NPPC TRIM13 CEBPA ACSL6 LOC102724652 SRPK1 SESN2 FBF1 SLC25A20 BIVM PITPNM2 ARHGDIB SCD SNU13 ENOPH1 TEP1 TMSB4X GATA3 GMPR TRAM2 CKAP2L MBOAT2 VMA21 SHTN1 TARP SPRY1 DYRK3 ABCD3 B4GALT1 LEPROT ZNF414 SSR1 RTKN CNPPD1 PLEKHM1 DSTN FAM162A RTN4 LCE5A BASP1 CALHM2 SLC35F5 TFCP2L1 IL6R DYNLL1 GPR107 RCAN1 PPARG KLF9 EAF2 CALML5 GNAS VCF1 FHAD1 CBX1 AKT1 ENAH MTG1 TSPO HERC1 MLXIPL MRPL34 MTHFD1L KIF23 AHDC1 SHROOM3 SRSF7 FAM234A HERPUD1 ASAP1 SPTBN1 EPB41L3 MTMR3 ARFGEF1 PRKX SALL2 EIF3B STMP1 PTDSS1 RPS6KB1 VGLL1 APMAP C1orf21 ARHGEF2 AKR1B1 PGM2 LDOC1 CLSTN1 RPS26 HMOX2 HNRNPD HMGCR TAP1 EPAS1 NUP50 TINF2 MAPK6 SYT13 DNAJC19 TMEM126A RAB22A PHB1 STIM1 SHROOM2 ACTR2 RTN3 CYB561D2 TGFB3 LARGE2 TMC6 SF3A2 EXOC3L4 UBE2H PSMA4 MLH1 GFPT1 RUFY3 LUC7L HMGCS1 U2AF1L4 PPM1H TP53INP1 CDC42SE1 IDI1 HIC2 ZYG11B CD24 BAG1 LAMC1 TOP3B CTSA PLXNA2 USP22 TPM4 L3MBTL1 SERPINB6 ARAP3 SCAMP2 TF MRPS16 PIP4K2A PTTG1IP CD99 AAK1 BAIAP2L1 PDCD2L KLF8 GC SYNGR1 PXDN TENT4A REEP5 STK11 ATP5PB CDKN1C GALNT12 LRATD1 DAP IRF2BP2 ADGRE5 NAA38 AP3M1 ZNF322 BAIAP2 RNASET2 ICA1 TADA1 SLC2A1 CPSF3 SOX11 KDELR2 ADAM19 ZNF263 HMGB3 ATP6V0C NARS1 SLX1A SERTAD1 PRMT7 RAC2 PTK2B RPL36A TCAF1 TLE5 KLHL34 B4GALT5 DNAH17 EFNB2 CRTC3 WAS SSH2 GLUL MOB1B CHCHD3 LRBA HSPB1 KRT18 ELMO3 WIPF2 RBM38 TES PRELID1 ATP11A FAF2 APCDD1 ATP5MK PXN ILRUN IFI27L2 PRSS23 FABP5 MIDN DLX5
Column: Table2.XLSX-TV_D12-D18-GENE_SYMBOL

Genes (25): COL3A1 TSN TADA3 USE1 TSPO RUFY3 S100G BCL2A1 TF CPA4 UQCC3 ATL2 RBP1 FKBP1B NPC2 MFGE8 LILRA6 NPC1 MME KRT18 PRDX1 MYL12A BCL7C HMGCR PLA2G12B
Column: Table2.XLSX-EET_D15-D18-GENE_SYMBOL

Genes (149): POLR2B RAC2 ELMO3 UBA52 PPIF TMSB4X PGAM4 FHAD1 EFHD2 B4GALT5 YIPF6 TEP1 ZNF263 NAA15 COXFA4 TOP3B MRPL34 NELFB AKT1 HAND1 RCBTB2 ANG ATG4B PTPRF GALM ARHGDIB PPME1 TNNC1 NECTIN2 TPM4 SFT2D2 SLC2A1 PPAN-P2RY11 TADA3 ATL2 MME AUP1 DDIT4 DYNLL1 VSIG10 HERC6 ASAP1 NCKAP1L IL6R AMT TIMP2 ALYREF SMARCE1 FAF2 SLC13A4 C1orf21 KLF8 ZNF322 LHFPL2 FABP5 SCG5 SERTAD1 ATP5MK MAPK6 FBXO32 ZZEF1 LRBA EFNB2 CST3 EFCAB14 PRSS23 NUP50 STAG2 FKBP1B TNPO3 NDRG1 PEG3 HMGCR ANKS3 PNPLA6 GATA3 FGFR2 XPO1 B4GALT1 MFGE8 DDX49 CA2 PPM1H GAR1 SF3A2 RPL36A SCPEP1 HSD3B1 ATP11A GC REXO2 HSPB1 S100A11 SSH2 ENOPH1 TCAF1 PLD1 MARCKSL1 AKR1B1 DNASE1L3 U2AF1L4 VTI1B NPC2 GGTA1 TLR6 NARS1 TRIM25 HMGCS1 CTSB RAB31 RHOBTB1 CYP19A1 UNC13D ITGB2 DDX28 NOS2 BCL7C PTTG1IP TSPO MS4A8 VCF1 VGLL1 GAS7 ZNF215 TSG101 PREX1 LGALS3 ERBB2 PTK2B SHISA5 FGA SESN2 KRT18 TLE5 DAP TTLL12 TP53INP1 APCDD1 STMP1 ATF3 EAF1 ADGRE5 CCDC61 MLXIPL SPINT2 EPHX2 NPPC LRATD1 SCAMP2
Column: Table2.XLSX-TV_D15-D18-GENE_SYMBOL

Genes (267): RACGAP1 SOX17 FOXO3 COL5A1 ARHGEF11 CYFIP1 DLX3 SLC6A19 RHOA CPT1B PTH1R RXRG ARAP1 ACAT1 FABP3 DSTN SSH1 HOXA6 SDHA FABP5 LAMA1 SLC2A4 HMGCS1 HAND1 CTF1 MEST ITGA4 AFP FABP2 RAC1 CLASP1 FOXO6 KRT7 CCNA1 PLS3 ESPN SLC2A1 ITGA2 CLASP2 SLC5A11 ACOX1 CD44 FLOT1 CALM1 DLG1 LLGL1 VCAN SLC27A6 RBPJ PPARD PTGS2 SLC27A1 CYP3A4 SLC43A3 MIXL1 HAS1 CPT1A SLC5A1 ITGAM MED1 DLG3 VCL ACADL AURKB GSC FABP7 AURKC PUM1 ACADM LTBP1 ACADSB SLC27A2 LAMB1 CDX2 CLDN4 EZR CCNB2 HMBS NODAL ARK2C CLIP1 THBS3 ITGB3 IPO8 MAPRE2 SPARC ACTA2 CDC42EP3 IHH COL12A1 COL7A1 ITGA5 FABP6 FGF4 FLNA YWHAZ HNF4A CYP7A1 WNT5A GCDH COL8A1 SLC43A2 TGFBI ACSL5 MARK2 SHH ACSL3 ITGA8 HSD17B1 CCN2 LEFTY2 GPRC5B COL4A1 CD163 SLC1A4 VTN ANXA1 PPARGC1A ITGA6 TSC2 PPARA MMP9 ITGB5 KRT8 CYP3A5 ICAM1 THBS2 MMP2 FKBP9 RXRB PLIN2 HSPG2 HNRNPDL FGFR2 DMRTA1 FN1 ODC1 TNC MYLK2 TWIST1 OTX2 ITGAV VIM SLC7A9 RICTOR SLC7A6 FOXO1 SLC7A4 DNMT3B ECHS1 FOXL1 RPLP0 CYP2C19 COL6A1 CADM1 HHEX ECM1 GJA1 CLEC3B GAPDH PTGER1 PTGER3 KRT18 VIL1 ACADS DCN EOMES COL16A1 TSC1 BMP4 ROR2 HMGCS2 COL1A2 ITGB4 COL15A1 GK ITGA7 H3C11 HOXA10 ACSL1 CYFIP2 FGF9 SLC7A1 FABP4 SLC7A8 GATA4 SIRT1 PLAC1 ITGA3 HPRT1 HSD3B1 SLC7A2 POU5F1 RDX CPA4 ROCK1 ANXA5 HSD17B2 DLD MCEE SLC38A7 SLC7A5 MTOR RXRA HOPX PLET1 ITGB2 NOS3 HMGCL PRKCZ LPL COL14A1 NANOG SOX2 EHHADH SNAI2 MYH1 SLC2A3 FURIN SLC7A3 COL1A1 MAPRE1 GATA6 AURKA NOS1 CPA3 CITED1 ALDH2 CDC42 SPP1 H3C13 KRT19 ACSL4 HYAL2 FGFR1 CTNNB1 CYP2C18 ITGA1 COL11A1 NTF3 SLC1A5 ACOX3 FOXP2 SLC38A11 ACAT2 ITGAL FABP1 FOXP1 COL4A2 SLC27A5 MSN ANGPT2 GATA3 COL6A2 OCLN CYP39A1 MYO6 ANGPT1 PRL PDGFRA DES CNGB3 DKK1 TGFB3 FOXO4 SP1 PPARG
Column: Table4.XLSX-Feuil1-Unnamed_1

Genes (28): CD163 POU5F1 DSTN SLC2A1 TGFB3 MSN KRT18 FGFR2 CPA4 FABP3 FABP5 ITGB2 PLIN2 GATA3 CITED1 KRT8 COL12A1 SLC27A1 COL4A1 MMP2 HMGCS1 DKK1 HSD3B1 FURIN HAND1 DNMT3A COL1A2 SPARC
Column: Table4.XLSX-Feuil1-DEG

Genes (5): CPA4 HAND1 SPARC FURIN COL4A1
Column: Table4.XLSX-Feuil1-DEG_TOP-down

Genes (37): SNAI1 CTNNB1 FOXO3 SOX2 TWIST1 CCND1 ETS2 RXRG HNF4A GATA3 SOX17 FOXO1 PRLR SNAI2 EED PPARD PPARA SP1 HOXA10 HAND1 ZEB1 RBPJ DNMT3B MED1 TWIST2 ETS1 PPARG ASCL2 SIRT1 POU5F1 NANOG CITED1 GATA6 PPARGC1A WNT5A RXRA FOXO4
Column: Table4.XLSX-Feuil1-upstr_regul

Genes (214): CLASP2 CLDN4 ITGA6 CYP2C18 HOPX ECM1 ACAT1 DNMT3B ITGA4 MMP9 DLX3 CADM1 AURKB HSPG2 LLGL1 HYAL2 ANGPT1 RICTOR ITGB5 AURKA ACSL1 CDX2 GATA4 ACADM CTNNB1 OTX2 SPP1 ACADL MYLK2 TWIST1 TGFB3 PLAC1 DLD ITGAM FOXP1 KRT18 POU5F1 HSD17B10 GATA3 CCNB2 THBS2 KRT7 MAPRE2 GSC KRT8 ACADS CD44 MYH1 AFP DMRTA1 HMGCS1 IPO8 ACAT2 DKK1 IHH FGFR1 ITGB2 GK COL8A1 RXRA CLASP1 VCAN FGF9 COL6A1 NODAL PDGFRA DSTN YWHAZ LAMB1 CPT1B SLC38A7 VIM HHEX PTGER1 FABP1 SLC38A11 RAC1 COL12A1 PLS3 CYP39A1 PPARA ACADSB DCN GPRC5B COL4A1 SLC27A1 MCEE FLNA FABP5 KRT19 CPT1A HNF4A HMGCS2 FABP3 HPRT1 GJA1 MEST CTF1 FOXO1 RHOA NANOG TNC SLC27A5 CCN2 FOXO4 FGFR2 CLIP1 VIL1 COL15A1 ITGA3 ITGA7 CD163 GAPDH COL1A1 MYO6 FABP4 SLC27A6 PPARG OCLN ANXA5 EZR RXRB SOX2 FN1 MAPRE1 ACOX3 ITGA5 CPA4 SLC27A2 PPARGC1A CDC42EP3 PTH1R SLC5A1 LTBP1 PRL COL6A2 SLC5A11 SIRT1 SLC7A3 ACSL4 DLG3 CYFIP1 FLOT1 SDHA PTGS2 PPARD ITGA2 HMGCL ECHS1 HAND1 SLC7A6 MSN ACTA2 EHHADH WNT5A EOMES RPLP0 NTF3 PLET1 ACSL3 SOX17 SLC2A3 ITGAL FKBP9 COL1A2 SLC2A1 CITED1 HOXA10 RXRG PLIN2 ALDH2 FABP6 ITGB4 HSD3B1 THBS3 SLC2A4 PTGER3 TSC1 ROCK1 ICAM1 CLEC3B HMBS HSD17B2 DES COL11A1 LPL PRKCZ RDX SLC1A4 LEFTY2 MARK2 RBPJ ITGAV FOXO3 SLC7A5 ACSL5 ROR2 GCDH SLC7A1 FURIN PUM1 MED1 CYFIP2 VCL FABP7 SPARC GATA6 ANGPT2 BMP4 ACOX1 ANXA1 AURKC MMP2 CALM1
Column: Table4.XLSX-Feuil1-Unnamed_9

Genes (218): GK ASCL2 CD163 PPARG ACADSB CDC42EP3 MAPRE2 COL15A1 SPP1 ACOX1 SLC27A6 KRT18 EED DSTN PPARD ITGAV FABP5 SLC1A4 FLNA RXRB LTBP1 PDGFRA ACOX3 ACADS SP1 SLC38A11 ITGA4 PTGS2 LEFTY2 ROR2 WNT5A LPL RXRG VCL ACSL1 ITGA2 HMGCS2 COL4A1 ANXA5 PLAC1 GSC MYH1 SLC5A1 RHOA COL6A1 CADM1 COL6A2 PTGER1 TGFB3 SPARC HMBS IPO8 CYP2C18 SOX2 ROCK1 GCDH SLC7A6 OTX2 CYFIP1 HMGCL ITGAL NANOG GATA6 CPA4 HAND1 MYLK2 PUM1 CLIP1 FABP4 CALM1 ITGAM RPLP0 VIL1 ECM1 HSD3B1 THBS3 COL11A1 BMP4 AURKB FOXP1 AURKC VCAN HOPX POU5F1 ECHS1 RBPJ SLC5A11 GATA4 GATA3 SNAI2 HYAL2 HPRT1 FABP6 FABP1 DLX3 ZEB2 CDX2 KRT7 CD44 EZR ACADM SDHA ACAT2 SLC38A7 SLC27A5 PPARGC1A SLC2A4 MMP2 YWHAZ SLC7A3 MCEE EHHADH SLC27A1 PTH1R CYP39A1 FKBP9 DKK1 VIM NODAL FGFR1 SLC7A5 SOX17 HMGCS1 ANGPT2 PRKCZ FURIN FOXO4 CLDN4 SLC7A1 DNMT3B TNC MMP9 SLC27A2 CYFIP2 CLASP2 DMRTA1 HOXA10 PLIN2 HSD17B2 KRT19 ALDH2 PTGER3 HSD17B10 FABP3 COL1A1 FABP7 ITGB2 MAPRE1 DCN PRL ANGPT1 FGFR2 CTNNB1 MARK2 ETS2 ACSL4 ACADL LLGL1 HNF4A GPRC5B CTF1 NTF3 RXRA CLASP1 MEST ITGA5 TGFBI COL8A1 CLEC3B CITED1 COL1A2 HHEX PPARA RAC1 IHH ITGA6 ITGA7 COL12A1 ACTA2 DNMT3A CPT1B MED1 FGF9 ITGB5 LAMB1 CPT1A HSPG2 SNAI1 TWIST1 ACSL5 EOMES MYO6 RDX DES ITGB4 SLC2A3 GAPDH THBS2 DLG3 AURKA ITGA3 AFP SIRT1 OCLN CCN2 SLC2A1 FLOT1 FN1 PLET1 MSN DLD GJA1 CCND1 PLS3 KRT8 ZEB1 ANXA1 FOXO3
Column: Table4.XLSX-Feuil1-224_genes

Paper: PMC10859461
